Gene lists read by software from the paper's tables and supplementary files (Rummagene). Names were converted to human gene symbols, whatever the organism studied; row order is not kept.

Genes (39): AK4, AKT1, ALB, ANKRD1, ARL8A, BCAT2, BMP4, CCND1, CD247, CFL1, CFTR, COPG2, COX5A, FGFR3, GLUD1, IGF1, KRT1, KRT5, KRT85, LIN28A, LPO, MDH2, PAEP, PANK2, PKM, PPP1R12A, PRDX2, PRL, SERPINF1, SFN, SKP1, SLC25A10, SPA17, TLR6, TP53, TPM1, TRB, TUBB, VIM
Column: 41598_2020_64903_MOESM3_ESM.xls-Sheet2_2-Gene_name; 41598_2020_64903_MOESM3_ESM.xls-Sheet2-Gene_name
Caption: list of these proteins including accession numbers and protein/gene names is shown in Table **S3**  Supplementary information3

Genes (9): CD1D, CXCL8, CYP1A1, GAPDH, GKN1, PNRC1, SLC2A5, UBE2E1, VCAM1
Column: 41598_2020_Article_64903.nxml--Gene
Caption: Primer-BLAST program (https://www.ncbi.nlm.nih.gov/tools/primer-blast/)28. Primer sequences, melting temperatures and product sizes are described in Table **1**  Oligonucleotides used for qPCR confirmationGAPDHbIL8CYP1A1UBE2E1SLC2A5PNRC1AMP18VCAM1CD1D

Genes (50): ABCA1, ABHD5, AGRP, ANKRD27, ARFGEF1, BUB1, CANX, CCND2, CDK1, CEBPB, CENPB, CLEC4E, COL18A1, CREG1, CTNND1, CXCL8, CYP17A1, DNAJC10, EID1, ERLEC1, ETS2, FAR2, FGF2, GKN1, GOLGA7, HAUS2, HMGCR, KYNU, LATS1, MDFIC, MYADM, NAA60, NARS1, NNT, PNRC1, PREPL, PRNP, PRPF39, PTPN12, PTX3, SGK3, SLC38A2, SLK, SNW1, SOD2, SRSF10, TAP2, TFAP2A, WWTR1, ZRANB2
Column: 41598_2020_64903_MOESM1_ESM.xls-XJ_vs_RJ_up-Unnamed_6
Caption: Aohan fine wool sheep versus small tail Han sheep (A/H), as shown in Table **S1**  Supplementary information

Genes (57): ADCY6, AGPAT1, APLP2, ATP6V1B2, CAPN2, CD1D, CD9, CDC27, CDKN1C, CNN1, CRBN, CREBZF, CYP1A1, DES, DGAT1, DNM1L, ERP29, FAN1, FERMT2, FTO, GATM, GCG, GKN1, GPR180, HAT1, INHA, ITLN2, MFSD6, OXT, PHF14, PLS1, PNN, POMC, PPP4R3A, PRPF6, PYGB, PYGL, RANBP3, RPS20, SBSN, SDF2, SELP, SERF2, SERPINB8, SLC25A4, SLC2A1, SLC2A5, SLC35F2, SPRY1, STOM, SYNCRIP, TCEA1, TFF3, TST, UBE2E1, VEGFA, XAB2
Column: 41598_2020_64903_MOESM1_ESM.xls-XJ_vs_RJ_down-Unnamed_6
Caption: Aohan fine wool sheep versus small tail Han sheep (A/H), as shown in Table **S1**  Supplementary information

Paper: PMC7206055
